Paper: PMC4627344
Source: Rummagene, which extracts columns of genes from supplementary tables. Genes are given as human symbols even where the study used another organism, and not in the table's order.

Column: oncotarget-06-17764-s002.xlsx-Table_S3-Supplementary_Table_3_Mutation_candidates_from_all_flatforms_whole_exome_sequencing_targeted_sequencing_and_RNA-Seq
Caption: targeted sequencing of 21 paraffin-embedded samples, which were analyzed together with 13 WES samples (**Supplementary Tables 1 and 2**)
Genes (292): ABCA13, ABCA7, ABL2, ACAN, ADAM11, ADAM28, ADAMTS2, ADCYAP1R1, ADGRA3, ADGRG6, ADGRL2, AGMO, AKAP6, AKT1, AMELX, AMPD2, ANAPC4, ANKRD30B, ANKRD50, ANO3, APC, ARFGEF3, ARHGEF15, ARID1A, ARNT, ASTN1, ASXL1, ASXL2, ATF6, ATRNL1, BAIAP2, BAP1, BAZ1A, BCL11A, BCOR, BRCA2, BRSK1, C20orf203, C2CD3, C6orf62, CADPS2, CAGE1, CAMSAP2, CASP8, CATSPERB, CCDC169, CCT7, CDCA2, CEP128, CFTR, CHMP2B, CIMIP1, CLDN12, CLN8, CNOT12, CNTN6, COL24A1, COL4A2, COL4A4, CPNE4, CSE1L, CSMD2, CXCL9, CYLC1, DAB2IP, DAXX, DAZAP1, DCBLD2, DCLK1, DDX41, DLGAP1, DMTF1, DNAH14, DNAJB14, DOCK1, DPYD, DROSHA, DSG1, DST, DTX1, EDNRB, EGFR, EPOR, EPRS1, EPS15, ERBB4, EXOC4, FAM124B, FAM184A, FAM193B, FAM219A, FAM47A, FANCG, FGF10, FGFR2, FLCN, FLG, FLT1, FRY, FSIP2, GAB4, GALNT18, GC, GLRA1, GNAI3, GNB3, H2AZ1, HAS2, HDAC6, HELZ2, HGF, HOOK1, HS1BP3, HSD17B1, IARS2, IFNA14, IFNA4, IKZF1, IL2RB, IL6R, IL7R, ITGAV, ITK, ITPRID2, JAK1, JAK3, KCND1, KCNIP4, KCNU1, KDM5C, KIAA1217, KIAA1328, KIF6, KIT, KLF13, KMT2A, KRAS, KRT4, LAMA2, LAMA3, LIFR, LRBA, LRP4, LRRC4C, LRRC8B, LRRN1, MAGI1, MAPK3, MAPK8, MARCHF8, MCMDC2, MEIOC, MIS18BP1, MLH1, MORC2, MPDZ, MPP7, MUC2, MUC5B, MXRA5, MYB, MYBPC1, MYOC, MYT1, NAALADL2, NALF1, NCAM2, NCKAP5, NEB, NEK4, NETO1, NIN, NPAT, NPHS1, NSD1, NTN4, NWD1, OR1A2, OR5C1, PANX3, PCDHA11, PCDHA6, PCDHB10, PCDHGB5, PDE4DIP, PDGFB, PDK4, PDZD8, PEX13, PHF3, PIAS2, PIK3CB, PIK3R1, PIK3R4, PIWIL4, PKD1L2, PLCG1, PLEKHN1, PLXND1, POU1F1, PRDM1, PRDM16, PRDM2, PRICKLE2, PRICKLE4, PRKACA, PRKCA, PRKCB, PRKG2, PRP4K, PRR12, PTK2B, PTPN11, PUDP, QRICH1, R3HDML, RAB39A, RAB3GAP2, RAF1, RALBP1, RANBP17, RAPGEF1, RARB, RASA1, RASGRF2, REG3G, RERE, REXO1, RNF10, ROS1, RPGRIP1L, RUNX2, SAMD4A, SCN9A, SDK2, SEC14L5, SEMA3A, SETBP1, SHF, SHISA9, SLC22A10, SLC44A4, SLC6A14, SLIT2, SMURF2, SMYD2, SNX29, SP2, SPAG17, SPATA31D1, SPATA31D3, SPO11, SREBF2, SSC5D, STAT3, STOX2, STXBP5, SULT1C2, SUZ12, SVIL, TANC2, TANGO6, TBCCD1, TCF12, TENM3, TET2, TFB1M, TM6SF2, TMTC4, TNFRSF11A, TP53, TSC2, TSEN54, TSHR, TYK2, UBR4, UNC13C, USH2A, USP15, USP34, USP6NL, VAV2, VSTM2A, VWA5B2, VWA8, WDR17, WNT5A, ZBTB10, ZNF202, ZNF536, ZNF660, ZNF793

Column: oncotarget-06-17764-s002.xlsx-Table_S5-Unnamed_2; oncotarget-06-17764-s002.xlsx-Table_S5-Unnamed_4
Caption: targeted sequencing of 21 paraffin-embedded samples, which were analyzed together with 13 WES samples (**Supplementary Tables 1 and 2**)
Genes (8): HFM1, IGLL5, PARP8, SEC14L1, SERINC5, SND1, TEDC2, ZNF543

Column: oncotarget-06-17764-s002.xlsx-Table_S5-Unnamed_3; oncotarget-06-17764-s002.xlsx-Table_S5-Unnamed_5
Caption: targeted sequencing of 21 paraffin-embedded samples, which were analyzed together with 13 WES samples (**Supplementary Tables 1 and 2**)
Genes (8): CCNF, CIRSR, LDB2, LEP, MAP4, PDE4DIP, PPEF2, TRIM42

Column: oncotarget-06-17764-s002.xlsx-Table_S6-Supplementary_Table_6_Differentially_expressed_genes_from_the_DESeq2_analysis_q-value_0_05
Caption: targeted sequencing of 21 paraffin-embedded samples, which were analyzed together with 13 WES samples (**Supplementary Tables 1 and 2**)
Genes (474): ABI3BP, ACP6, ADAM11, ADAM22, ADAMTS9, ADAP2, ADGRF5, ADGRG3, ADGRL4, ADISSP, ADM2, ADTRP, AHI1, AHRR, AICDA, AIF1, AIG1, AIM2, ALDH1L1, AMIGO1, AMOTL2, ANGPT1, ANGPTL2, ANK2, ANO2, ANTKMT, APLNR, AQP1, AR, ARG1, ARHGAP18, ARHGAP29, ARHGEF15, ARHGEF17, ARK2C, ARPC4-TTLL3, ARSG, ASMT, ATP10A, B3GALT2, B4GALT7, BCAM, BCAP31, BCAT1, BCL11B, BCL2L15, BCL9L, BEND4, BSN, BTNL9, C1QTNF1, C1R, C1S, C5orf63, CABLES1, CACNA1E, CACNA1I, CACNA1S, CACNA2D2, CADM1, CALB2, CALCB, CALD1, CAMK2N2, CARNS1, CAVIN1, CCDC62, CCDC78, CCDC80, CCL1, CCL17, CCL22, CCND1, CD163L1, CD247, CD302, CD320, CD34, CD63, CD81, CDC14A, CDC42EP2, CDH5, CELSR3, CETP, CFD, CFH, CFHR1, CGN, CHDH, CHRD, CHRM4, CLC, CLEC11A, CLEC14A, CLEC9A, CLIC3, CLU, CNKSR2, CNN3, COL4A1, COXFA4L2, CPE, CREG1, CREM, CRIP2, CST3, CSTA, CTTNBP2NL, CUEDC1, CX3CR1, CYP1A1, CYYR1, DAB2, DAB2IP, DCN, DDIT4, DDR2, DDX4, DECR2, DEPP1, DES, DGKI, DIPK2B, DLX4, DMKN, DMPK, DMTN, DNAAF3, DNAJB4, DNASE1L2, DNMT3A, DOK6, DPYSL3, DRAM1, DRAXIN, DSE, EDARADD, EEF1A2, EEIG1, EFEMP1, EFNA3, EGFL7, EGFLAM, EMCN, EML6, EMP2, EMX1, ENPP3, EPC1, EPHA2, EPHX2, ERBB4, ERG, ESAM, ETV5, F2R, FAM107A, FAM131B, FAM153A, FAM184A, FAM234B, FBLIM1, FBXL7, FCER2, FCHO2, FCN1, FEZ1, FHL2, FKBP7, FOLR2, FOXD4, FOXP3, FOXRED2, FRZB, FSTL1, FURIN, FXYD6, FZD4, FZD5, GAA, GALNT15, GJA1, GJA4, GLUL, GNG8, GP5, GPAT3, GPR82, GPRASP1, GPRC5B, GPX3, GREB1, GRIN1, GSAP, GSTM2, GYPE, HERC6, HES7, HESX1, HEY1, HNMT, HOMER2, HOXB8, HOXB9, HOXC6, HPCAL4, HSF2BP, HSPA12B, HSPB8, HSPG2, HTRA1, ID1, IDUA, IFT81, IGF1, IGFBP6, IKZF4, IL10, IL17RB, IL23A, IL3, IL33, IL34, IL4, IRAG1, ISL2, ISLR, ITSN1, JAM2, JDP2, KAZALD1, KDM1B, KDR, KEL, KLHDC9, KLK14, LAMA4, LAMB1, LAMC1, LANCL2, LCK, LDLRAD2, LEF1, LIF, LIFR, LPAR1, LPAR2, LRATD2, LRP2, LRRC37B, LRRC8E, LTK, LUM, LYSMD4, MAL, MAPK12, MAPK8IP2, MATN4, MCOLN3, MDK, MEIS2, MFAP4, MGP, MMRN2, MSC, MT1X, MTTP, MVB12B, MXRA8, MYCT1, NAGLU, NAP1L2, NBPF4, NDST1, NFIA, NFIB, NID1, NINL, NNMT, NOTCH3, NOTCH4, NPB, NPTX1, NR1H3, NR2F2, NRXN2, NRXN3, NTM, NTRK1, OLFML2B, OR2W3, OSMR, OTOA, P4HA1, PALLD, PARD3B, PAXX, PBX1, PDE10A, PDE8B, PDGFRA, PDLIM1, PERM1, PEX12, PHGDH, PID1, PIK3R3, PIP5K1B, PIR, PLA2G2C, PLCD3, PLEKHH3, PLEKHO2, PLSCR3, PLTP, PLXND1, PM20D1, POPDC1, POU4F1, PPARGC1B, PPFIA3, PPM1H, PPP2R2B, PRDM16, PRDX2, PRDX4, PRKX, PROCA1, PROK2, PRR16, PTAFR, PTGDR2, PTGDS, PTPRG, PTPRU, PXYLP1, QSER1, RAB19, RAI14, RAMP3, RARRES2, RASEF, RASGRF2, RASIP1, RBMS3, RBP5, RCAN2, RCN3, REG4, RFLNB, RGL2, RGS5, RHBDF1, RHBDL1, RHOJ, RNF125, ROBO4, ROPN1L, RPS6KL1, RTN2, S100A16, SCARB1, SCARB2, SCD, SCML2, SELENBP1, SELENOP, SEMA3F, SERPINF1, SHANK3, SHF, SHTN1, SIX5, SLC16A10, SLC1A7, SLC24A4, SLC25A37, SLC29A1, SLC30A1, SLC40A1, SLC44A1, SLC44A2, SLCO2A1, SMAD6, SMOX, SNCG, SNX7, SOX18, SPARCL1, SPNS2, SPOCK1, SPRED1, SPRED2, SSC5D, SSR4, ST18, STEAP4, STXBP1, SUMF2, SUN2, SUPT20H, SYNGAP1, TAGLN, TARS3, TCF4, TCF7, TCIM, TENM3, TERT, TESPA1, TEX19, TEX22, TFAP2A, THBD, THY1, TIGIT, TIMP1, TINAGL1, TJP1, TLL1, TLN2, TM4SF18, TMEM147, TMEM164, TMEM175, TMEM225B, TMEM37, TMEM98, TMIGD3, TMPRSS6, TMT1A, TNFRSF10C, TNFRSF1A, TNS2, TNS4, TOX2, TP73, TRIM58, TRO, TRPA1, TSC22D1, TSPAN9, TTC28, TTC9, USP2, VAMP2, VCAM1, VOPP1, VXN, WFS1, WNT8B, WTIP, WWTR1, XKR9, YAP1, ZC2HC1C, ZFP36L2, ZFTA, ZIK1, ZKSCAN2, ZNF154, ZNF235, ZNF257, ZNF30, ZNF395, ZNF417, ZNF491, ZNF514, ZNF530, ZNF578, ZNF730, ZNF829, ZNF850

Column: oncotarget-06-17764-s002.xlsx-Table_S6-Unnamed_1
Caption: targeted sequencing of 21 paraffin-embedded samples, which were analyzed together with 13 WES samples (**Supplementary Tables 1 and 2**)
Genes (481): ABI3BP, ACP6, ADAM11, ADAM22, ADAMTS9, ADAP2, ADGRF5, ADGRG3, ADGRL4, ADISSP, ADM2, ADORA3, ADTRP, AHI1, AHRR, AICDA, AIF1, AIG1, AIM2, ALDH1L1, AMIGO1, AMOTL2, ANGPT1, ANGPTL2, ANK2, ANO2, ANTKMT, APLNR, AQP1, AR, ARG1, ARHGAP18, ARHGAP29, ARHGEF15, ARHGEF17, ARK2C, ARPC4-TTLL3, ARSG, ASMT, ATP10A, B3GALT2, B4GALT7, BCAM, BCAP31, BCAT1, BCL11B, BCL2L15, BCL9L, BEND4, BSN, BTNL9, C1QTNF1, C1R, C1S, C5orf63, CABLES1, CACNA1E, CACNA1I, CACNA1S, CACNA2D2, CADM1, CALB2, CALCB, CALD1, CAMK2N2, CARNS1, CAVIN1, CCDC62, CCDC78, CCDC80, CCL1, CCL17, CCL22, CCND1, CD163L1, CD247, CD302, CD320, CD34, CD63, CD81, CDC14A, CDC42EP2, CDH5, CELSR3, CETP, CFD, CFH, CFHR1, CGN, CHDH, CHRD, CHRM4, CLC, CLEC11A, CLEC14A, CLEC9A, CLIC3, CLU, CNKSR2, CNN3, COL4A1, COXFA4L2, CPE, CREG1, CREM, CRIP2, CST3, CSTA, CTTNBP2NL, CUEDC1, CX3CR1, CYP1A1, CYYR1, DAB2, DAB2IP, DCN, DDIT4, DDR2, DDX4, DECR2, DEPP1, DES, DGKI, DIPK2B, DLX4, DMKN, DMPK, DMTN, DNAAF3, DNAJB4, DNASE1L2, DNMT3A, DOK6, DPYSL3, DRAM1, DRAXIN, DSE, EDARADD, EEF1A2, EEIG1, EFEMP1, EFNA3, EGFL7, EGFLAM, EMCN, EML6, EMP2, EMX1, ENPP3, EPC1, EPHA2, EPHX2, ERBB4, ERG, ESAM, ETV5, F2R, FAM107A, FAM131B, FAM153A, FAM184A, FAM234B, FBLIM1, FBXL7, FCER2, FCHO2, FCN1, FEZ1, FHL2, FKBP7, FOLR2, FOXD4, FOXP3, FOXRED2, FRZB, FSTL1, FURIN, FXYD6, FZD4, FZD5, GAA, GALNT15, GJA1, GJA4, GJA5, GLUL, GNG8, GP5, GPIHBP1, GPR82, GPRASP1, GPRC5B, GPX3, GREB1, GRIN1, GSAP, GSTM2, GYPE, HERC6, HES7, HESX1, HEY1, HNMT, HOMER2, HOXB7, HOXB8, HOXB9, HOXC6, HPCAL4, HSF2BP, HSPA12B, HSPB8, HSPG2, HTRA1, ID1, IDUA, IFT81, IGF1, IGFBP6, IKZF4, IL10, IL17RB, IL23A, IL3, IL33, IL34, IL4, IRAG1, ISL2, ISLR, ITSN1, JAM2, JDP2, KAZALD1, KDM1B, KDR, KEL, KLHDC9, KLK14, LAMA4, LAMB1, LAMC1, LANCL2, LCK, LDLRAD2, LEF1, LIF, LIFR, LPAR1, LPAR2, LRATD2, LRP2, LRRC37B, LRRC8E, LTK, LUM, LYSMD4, MAL, MAPK12, MAPK8IP2, MATN4, MCOLN3, MDK, MEIS2, MFAP4, MGP, MMRN2, MRC1, MSC, MT1X, MTTP, MVB12B, MXRA8, MYCT1, NAGLU, NAP1L2, NBPF4, NDST1, NFIA, NFIB, NID1, NINL, NNMT, NOTCH3, NOTCH4, NPB, NPTX1, NR1H3, NR2F2, NRXN2, NRXN3, NTM, NTRK1, OLFML2B, OR2W3, OSMR, OTOA, P4HA1, PAK6, PALLD, PARD3B, PAXX, PBX1, PCP2, PDE10A, PDE8B, PDGFRA, PDLIM1, PERM1, PEX12, PHGDH, PID1, PIK3R3, PIK3R6, PIP5K1B, PIR, PLA2G2C, PLCD3, PLEKHH3, PLEKHO2, PLSCR3, PLTP, PLXND1, PM20D1, POPDC1, POU4F1, PPARGC1B, PPFIA3, PPM1H, PPP2R2B, PRDM16, PRDX2, PRDX4, PRKX, PROCA1, PROK2, PRR16, PTAFR, PTGDR2, PTGDS, PTPRG, PTPRU, PXYLP1, QSER1, RAB19, RAI14, RAMP3, RARRES2, RASEF, RASGRF2, RASIP1, RBMS3, RBP5, RCAN2, RCN3, REG4, RFLNB, RGL2, RGS5, RHBDF1, RHBDL1, RHOJ, RNF125, ROBO4, ROPN1L, RPS6KL1, RTN2, S100A16, SCARB1, SCARB2, SCD, SCML2, SELENBP1, SELENOP, SEMA3F, SERPINF1, SHANK3, SHF, SHTN1, SIX5, SLC16A10, SLC1A7, SLC24A4, SLC25A37, SLC29A1, SLC30A1, SLC40A1, SLC44A1, SLC44A2, SLCO2A1, SMAD6, SMOX, SNCG, SNX7, SOX18, SPARCL1, SPNS2, SPOCK1, SPRED1, SPRED2, SSC5D, SSR4, SSTR3, ST18, STEAP4, STXBP1, SUMF2, SUN2, SUPT20H, SYNGAP1, TAGLN, TARS3, TCF4, TCF7, TCIM, TENM3, TERT, TESPA1, TEX19, TEX22, TFAP2A, THBD, THY1, TIGIT, TIMP1, TINAGL1, TJP1, TLL1, TLN2, TM4SF18, TMEM147, TMEM164, TMEM175, TMEM225B, TMEM37, TMEM98, TMPRSS6, TMT1A, TNFRSF10C, TNFRSF1A, TNS2, TNS4, TOX2, TP73, TRIM58, TRO, TRPA1, TSC22D1, TSPAN9, TTC28, TTC9, USP2, VAMP2, VCAM1, VOPP1, VXN, WFS1, WNT8B, WTIP, WWTR1, XKR9, YAP1, ZC2HC1C, ZFP36L2, ZFTA, ZIK1, ZKSCAN2, ZNF154, ZNF235, ZNF257, ZNF30, ZNF395, ZNF417, ZNF491, ZNF514, ZNF530, ZNF578, ZNF730, ZNF829, ZNF850

Column: oncotarget-06-17764-s002.xlsx-Table_S9-Supplementary_Table_9_Candidates_of_targeted_sequencing
Caption: targeted sequencing of 21 paraffin-embedded samples, which were analyzed together with 13 WES samples (**Supplementary Tables 1 and 2**)
Genes (246): ABCB1, ABL1, ABL2, ACTA2, ACTN4, AFDN, AKAP1, AKT1, AKT2, AKT3, APC, ARHGDIA, ARID1A, ARID1B, ARNT, ASXL1, ATG5, AURKA, AXIN1, BAIAP2, BAP1, BCAR1, BCL11A, BCL2L1, BCOR, BCR, BLK, BRAF, BRCA2, CALM3, CAMKK2, CASP8, CASP9, CAV1, CBL, CBLB, CCL2, CCNA2, CCND2, CD274, CDH5, CDK1, CDKN1A, CDKN1B, CDKN2A, CDKN2B, CHEK2, CHUK, CIITA, CPNE4, CREB1, CRK, CRKL, CSNK2A1, CTNNB1, CX3CL1, CXCL10, CXCL9, DAXX, DICER1, EGFR, ELK1, EPS15, ERBB2, ERG, ETV4, FANCA, FANCC, FANCD2, FANCG, FAS, FES, FGF10, FGFR2, FGFR3, FLCN, FLT4, FNBP1, FOS, FOXO1, FOXO3, FOXP1, FRY, FUBP1, GPHN, GSK3A, GSK3B, HACE1, HAS2, HCK, HDAC3, HDAC4, HDAC5, HDAC6, HIP1, HOXA13, HRAS, IDH1, IDH2, IFNAR1, IKZF1, IL2RB, IL4R, IL6R, IL7R, IQGAP1, ITGAV, ITK, JAK1, JAK2, JAK3, JUN, KDM5A, KDM5C, KDM6A, KDR, KIT, KLRD1, KMT2A, KPNA1, KRAS, LASP1, LCK, LIFR, MAFB, MAP3K1, MAP3K5, MAPK1, MAPK10, MAPK3, MAPK8, MAPK9, MET, MLH1, MLLT10, MRTFA, MSH6, MYB, MYC, MYCN, MYH11, MYOF, NCOR1, NFKB2, NIN, NPM1, NRAS, NSD1, NSD2, NTRK3, NUMA1, NUP214, NUTM1, PAX3, PAX5, PAX8, PDE4DIP, PDGFA, PDGFB, PDGFC, PDGFRA, PDPK1, PIK3CB, PIK3CD, PIK3CG, PIK3R1, PIK3R2, PIK3R3, PIN1, PLA2G4A, PLCG1, PLK1, PPARG, PRDM1, PRDM16, PRKAA1, PRKAB1, PRKACA, PRKAG1, PRKCA, PRKCD, PRKCE, PRKDC, PTCH1, PTEN, PTK2B, PTPN11, PTPN2, PTPN6, PTPRJ, PVR, PXN, RAF1, RANBP17, RAPGEF1, RARA, RARB, RASA1, RB1, ROCK1, ROS1, RPS6KA1, RPS6KA3, SERPINB9, SETBP1, SETD2, SFN, SH2D2A, SHB, SHC1, SHF, SLA, SLC2A4, SMAD4, SPHK1, SRC, SRF, STAM, STAT1, STAT3, STAT5A, STAT5B, TAGLN, TAL2, TBC1D4, TET2, TNFAIP3, TP53, TP73, TPM3, TSC2, TSHR, USP6NL, VAV2, VEGFD, WAS, WT1, YES1, YWHAB, YWHAE, YWHAG, YWHAH, YWHAQ, YWHAZ, ZBTB7A, ZNF521
